Paper: PMC10813104
Gene lists read by software from the paper's tables and supplementary files (Rummagene). Names were converted to human gene symbols, whatever the organism studied; row order is not kept.

Column: biomedicines-12-00237.nxml-Table_2-Gene_Symbol
Genes (5): AR, YWHAZ, CYP11A1, CYP17A1, RPLP0
